Gene lists read by software from the paper's tables and supplementary files (Rummagene). Names were converted to human gene symbols, whatever the organism studied; row order is not kept.

Genes (7): CX3CL1, IL7, THBS1, IL32, IL2, IL15, TNFSF10
Column: pharmaceutics-13-00913.nxml--Factor
Caption: IL-7, IL-12, IL-15, IL-25, chemokines (e.g., CX3CL1) and other agents (e.g., TRAIL, TSP-1, NK4) (**Table 2**)  Bioactive molecule therapy for cancers using MSCsIFN-αIFN-βIFN-γIL-2IL7IL-12IL-15IL-25CX3CL1TRAILTSP-1NK4

Paper: PMC8235299
